Source: Rummagene, which extracts columns of genes from supplementary tables. Genes are given as human symbols even where the study used another organism, and not in the table's order.

Genes (22): CNTFR, CNTNAP2, CTSC, ENPP2, HADH, ISLR, MCL1, MMP9, PHLDA1, PPP1R1A, RASL11B, RPL14, SCN1B, SLC2A2, SNAP25, SOD3, STMN2, TNFAIP6, UGT2B7, XYLT1, ZBTB16, ZNF423
Column: 10142_2022_Article_881.nxml--Gene
Caption: analysis identified 28 hub genes, the topological features of which are summarized in Table **3**  Topological characteristics of the hub genes (n = 28) identified via network analysesPHLDA1CTSCHADHRPL14ZBTB16SOD3SNAP25SLC2A2ISLRSCN1BMMP9ENPP2TAP1*MCL1DPEP1*CNTNAP2STMN2PPP1R1AZNF423CNTFRTNFAIP6PPP1R15A*XYLT1ZMIZ1*RASL11BARG1*UGT2B7CD226*

Genes (93): ACHE, ALDOB, API5, APOL4, ARG1, ARG2, ASCL2, BCL3, C14orf132, C19orf33, CALR, CCDC183, CD226, CEBPB, CNTFR, CNTNAP2, COG2, COG3, CRTAC1, CTAG1A, CTSC, CYP3A4, DHRS2, DPEP1, DYRK2, DYRK3, EGR2, ELFN1, ENPP2, ENTPD3, ERAP2, ESPNL, FBLN5, HADH, HLA-DRB4, HLA-DRB5, HSPA4L, IAPP, IFNA7, ISLR, KIFBP, LARP4, MARK1, MCL1, MCOLN3, MGRN1, MMAB, MMP9, MTRR, NAALAD2, NECTIN2, NHERF2, NMNAT2, NPTX2, NPTXR, OR8B12, PAAF1, PCOLCE2, PDIA3, PHACTR3, PHLDA1, PI3, POFUT4, POMZP3, POPDC3, PPM1K, PPP1R15A, PPP1R1A, PRIMA1, PRRT2, RASL11B, RNF19B, RPL14, SCN1B, SCN2B, SLC2A2, SNAP25, SOD3, STMN2, TAOK1, TAP1, TAP2, TAPBP, TMEM37, TNFAIP6, U2AF2, UGT2B7, VNN2, XYLT1, ZBTB16, ZMIZ1, ZNF423, ZNF75D
Column: 10142_2022_881_MOESM8_ESM.xlsx-Sheet2-Symbol
Caption: Network analysis identified 2**8**  Supplementary file8 (XLSX 65 KB)

Genes (73): ACHE, ALDOB, ARG1, ARG2, ASCL2, BCL3, C14orf132, CALR, CD226, CEBPB, CNTFR, CNTNAP2, COG2, COG3, CTAG1A, CTSC, CYP3A4, DHRS2, DPEP1, DYRK2, DYRK3, EGR2, ENPP2, ENTPD3, FBLN5, HADH, HLA-DRB4, HSPA4L, IAPP, ISLR, KIFBP, LARP4, MARK1, MCL1, MCOLN3, MGRN1, MMAB, MMP9, NAALAD2, NECTIN2, NHERF2, NMNAT2, NPTX2, NPTXR, PDIA3, PHACTR3, PHLDA1, PI3, PPP1R15A, PPP1R1A, PRRT2, RASL11B, RNF19B, RPL14, SCN1B, SCN2B, SLC2A2, SNAP25, SOD3, STMN2, TAOK1, TAP1, TAP2, TAPBP, TNFAIP6, U2AF2, UGT2B7, VNN2, XYLT1, ZBTB16, ZMIZ1, ZNF423, ZNF75D
Column: 10142_2022_881_MOESM8_ESM.xlsx-Sheet3-Gene_1; 10142_2022_881_MOESM8_ESM.xlsx-Sheet4-Organism_H_sapiens
Caption: Network analysis identified 2**8**  Supplementary file8 (XLSX 65 KB)

Genes (80): ACHE, ALDOB, API5, APOL4, ARG1, ARG2, ASCL2, BCL3, C14orf132, C19orf33, CALR, CCDC183, CD226, CEBPB, CNTFR, CNTNAP2, COG2, COG3, CRTAC1, CTSC, CYP3A4, DHRS2, DYRK2, DYRK3, EGR2, ENPP2, ENTPD3, ERAP2, ESPNL, HADH, HLA-DRB4, HLA-DRB5, IAPP, IFNA7, ISLR, KIFBP, LARP4, MARK1, MCL1, MCOLN3, MGRN1, MMP9, MTRR, NAALAD2, NECTIN2, NHERF2, NMNAT2, NPTX2, PAAF1, PCOLCE2, PDIA3, PHACTR3, PHLDA1, PI3, POMZP3, POPDC3, PPM1K, PPP1R1A, PRIMA1, RASL11B, RNF19B, RPL14, SCN1B, SCN2B, SLC2A2, SNAP25, SOD3, STMN2, TAP1, TAP2, TAPBP, TMEM37, TNFAIP6, U2AF2, UGT2B7, VNN2, XYLT1, ZBTB16, ZNF423, ZNF75D
Column: 10142_2022_881_MOESM8_ESM.xlsx-Sheet3-Gene_2; 10142_2022_881_MOESM8_ESM.xlsx-Sheet4-Unnamed_1
Caption: Network analysis identified 2**8**  Supplementary file8 (XLSX 65 KB)

Genes (302): ABCB9, ABCE1, ABTB1, ACSL6, ADD1, AKAP7, AKT3, ALAS2, ALOX5, ALYREF, AMT, ANGPTL2, ANKRD55, API5, APLP2, APOL4, ARID4B, ATF5, ATM, ATP6V0A2, ATP6V0E1, AURKAIP1, AURKB, BCL2L1, BLVRA, BNIP3, BRI3, BUB3, C10orf53, CAAP1, CACUL1, CAND1, CAPN2, CAPRIN1, CCDC150, CCDC18, CCDC183, CCDC71L, CCDC91, CCNI, CD34, CD58, CDC7, CEP44, CEP97, CFAP97, CHI3L1, CHML, CHPT1, CIMIP2A, CKAP2, CLEC2D, CMKLR1, COG2, COG6, COX5B, CPOX, CREBZF, CRLS1, CRY1, CTPS1, DCANP1, DDHD1, DDX46, DENND1B, DENND4A, DENR, DGKH, DIPK1A, DIS3, DMAC1, DMBT1, DOP1A, DYNC1H1, DYRK2, DYRK3, EEF1D, EFEMP2, EFNB1, EHBP1L1, EIF1AX, ELP2, EMID1, ENO1, EPB41, ERAP1, ERC1, ERRFI1, FAABTP, FANCE, FBXL12, FECH, FGFR1OP2, FIGNL1, FKBP14, FOXO3, FUBP1, G2E3, GADD45B, GART, GAS2L1, GBP6, GFM1, GJA10, GLS, GOLT1B, GPR171, GPR68, GRIN2B, GSTM5, GTF3C4, H3-3A, HBB, HBD, HCN4, HECA, HNF1A, HSF4, HYAL2, ICE2, IFNA7, IGFBP3, IGIP, INSR, INTS13, INTS7, IPO5, IPO7, IRS1, KDM4B, KIF13A, KIFBP, KLK3, KRT1, LARP4, LGR6, LILRA2, LIMK2, LINS1, LPCAT3, LRIG2, LRRC58, LRRFIP1, MAF, MAGI1, MANEA, MAP6D1, MBNL2, MBTPS2, MCL1, MCM3AP, METTL9, MIS12, MLLT3, MPHOSPH9, MRPL35, MRPS15, MRPS30, MSRB3, MTERF4, MTO1, MTRR, MYLIP, N4BP2, NAPEPLD, NBEAL2, NCBP1, NDC1, NEK1, NEUROG3, NFKBIA, NFYB, NHLRC2, NNT, NOTCH2, NSMCE4A, NTRK2, NUDT4, OAF, OR10D3, OR10J1, OR8B12, ORC5, PABIR1, PACRGL, PALS1, PCGF5, PDX1, PERP, PEX10, PGK1, PIAS3, PIGK, PKNOX1, POFUT4, POPDC3, PPM1K, PREPL, PSMA5, QRSL1, RAB2A, RAB32, RAB7A, RACGAP1, RAD1, RAD9A, RBP2, RHOU, RIOK2, RNF175, RNF183, RNF213, RPIA, RPS11, RPS6KA2, RRN3, RRP15, RUFY2, S100A8, SAFB, SATB1, SEH1L, SERPINA1, SESN2, SESN3, SGPP1, SLAMF8, SLC12A9, SLC16A1, SLC1A7, SLC22A23, SLC26A11, SLC35D1, SLC39A8, SLF1, SLFN5, SMAD5, SMC2, SPECC1, SPI1, SRI, SRSF1, SRSF10, SRSF7, SSPN, STMN2, STRADA, SULT1E1, SYNPO, SYT15, TARDBP, TASP1, TEF, TFG, TGM2, THEMIS, TM2D1, TMCO4, TMEM106B, TMEM135, TMEM68, TNIK, TNRC6A, TOP6BL, TPM2, TPM3, TRAFD1, TRIM3, TRIM69, TRMT13, TRO, TRUB1, TSC22D3, TSSK2, TXLNG, TYMP, UBR7, UGDH, UTP25, WDR36, WDR45, WDR89, XPNPEP2, YAE1, ZBTB21, ZBTB26, ZC3H14, ZDHHC20, ZDHHC21, ZFP1, ZFP3, ZMYM1, ZNF302, ZNF385C, ZNF420, ZNF518A, ZNF557, ZNF614, ZNF770, ZNF827, ZRANB2, ZWILCH
Column: 10142_2022_881_MOESM5_ESM.xlsx-Sheet1-DEGS_TISSUES_OF_THE_CIRCULATORY_SYSTEM_n_331
Caption: Online Resource 4, while DEGs classified by tissue type are presented in Online Resource **5**  Supplementary file5 (XLSX 68 KB)

Genes (1991): A1CF, ABCA2, ABCA9, ABCB8, ABCB9, ABCC3, ABCD1, ABCG1, ABHD1, ABHD10, ABHD12, ABHD17B, ABHD5, ABHD6, ABI3BP, ABLIM1, ABTB3, ACADVL, ACAP1, ACBD7, ACER2, ACOT9, ACSL5, ACTA1, ACTG2, ACTN4, ACTRT1, ADAMDEC1, ADAMTS1, ADAMTSL2, ADAT3, ADCK2, ADCY1, ADD3, ADGRE2, ADGRG1, ADGRG2, ADH4, ADIRF, ADISSP, AFAP1, AFTPH, AGAP3, AGFG1, AGL, AGO3, AGRN, AHCYL2, AHDC1, AHNAK2, AKAP11, AKAP12, AKIRIN1, AKR1C3, AKR7A3, AKT2, ALCAM, ALDH1B1, ALDH1L2, ALDH4A1, ALG8, ALOX5AP, ALPP, AMACR, AMD1, AMFR, AMPH, AMY1A, ANAPC4, ANKDD1A, ANKRA2, ANKRD10, ANKRD20A1, ANKRD28, ANKRD30A, ANKRD36B, ANO5, ANO8, AOX1, AP1S1, AP2A1, AP2B1, APBB1IP, APBB2, APCDD1, APCDD1L, APEX2, APH1A, API5, APLP1, APLP2, APOBEC3A, APOBEC3H, APOL6, APOLD1, APP, ARAF, ARAP2, ARHGAP20, ARHGAP23, ARHGAP24, ARHGAP30, ARHGAP35, ARHGAP8, ARHGAP9, ARHGDIA, ARHGDIG, ARHGEF25, ARHGEF6, ARID4B, ARL14EP, ARL16, ARL2, ARL6IP4, ARRDC2, ARRDC4, ARSD, ART4, ASAP2, ASCC2, ASMTL, ATAT1, ATF3, ATF7IP2, ATG10, ATG14, ATN1, ATOH8, ATP1B3, ATP2A1, ATP5MC3, ATP5ME, ATP6V1B1, ATP8B2, ATXN2L, ATXN3, AURKAIP1, AVEN, AXIN2, B2M, B3GAT1, B3GLCT, B4GALT5, BACE2, BAGE, BARD1, BBLN, BBOF1, BBX, BCAR1, BCKDHA, BCL10, BCL2L1, BCL3, BCL7C, BCL9L, BCORL1, BCR, BDP1, BEX4, BHMT2, BICRA, BIRC6, BLCAP, BLOC1S2, BLZF1, BMP6, BNC1, BORCS7, BPHL, BRSK1, BRWD1, BSG, BST2, BTAF1, BTG2, BTN2A2, BTN3A1, BTN3A3, BZW1, C17orf58, C17orf75, C19orf12, C19orf25, C19orf33, C19orf44, C19orf47, C1QTNF1, C1QTNF5, C1R, C1S, C1orf198, C1orf21, C1orf54, C1orf56, C21orf58, C2CD2, C2CD4B, C2CD5, C3, C4B, C5, C5AR1, C5orf24, C6, C6orf141, C7orf25, C8A, CA3, CACHD1, CACNA1G, CADM1, CALD1, CALML4, CALR, CAMK2B, CAMK2N1, CAMTA2, CAPN10, CARD8, CARS1, CASP10, CASP8, CATSPER2, CBFA2T3, CBLL1, CBLN4, CBX4, CBX5, CCDC102B, CCDC106, CCDC121, CCDC137, CCDC170, CCDC191, CCDC25, CCDC28B, CCDC3, CCDC34, CCDC69, CCDC71, CCDC74A, CCDC77, CCDC80, CCDC86, CCL15, CCL16, CCL22, CCL3L1, CCL3L3, CCL5, CCN1, CCN2, CCNC, CCNK, CCNL1, CCR1, CCS, CCT6A, CCT7, CCZ1B, CD151, CD1D, CD22, CD244, CD247, CD248, CD320, CD34, CD36, CD37, CD3D, CD68, CD74, CD82, CD9, CDADC1, CDC20, CDC42EP5, CDCP1, CDIN1, CDK18, CDK5RAP2, CDKN1A, CDKN2B, CDKN2C, CDR2L, CDRT4, CEACAM1, CEACAM6, CEBPD, CEL, CELF1, CELF4, CENPF, CEP112, CEP19, CEP41, CEP68, CERT1, CES2, CFAP20, CFAP298, CFAP300, CFAP58, CFAP70, CFAP74, CFH, CGA, CH25H, CHCHD2, CHMP2B, CHMP4B, CHN2, CHODL, CHRDL1, CHRNA5, CHRNA6, CHST3, CHST7, CHTF8, CHURC1, CIAO1, CIDEA, CIDEB, CIRBP, CITED4, CLDND2, CLEC2D, CLEC4F, CLEC9A, CLIC4, CLMP, CLN8, CLOCK, CLPP, CLSTN2, CMIP, CMKLR2, CNGA1, CNOT3, CNOT4, CNPY3, CNST, CNTFR, CNTNAP2, CNTNAP3B, COA8, COCH, COG2, COL16A1, COL1A1, COL5A3, COL6A1, COL8A2, COMMD8, COPG2, CORO2A, COX4I2, CPEB1, CPLX1, CPNE7, CPSF1, CPT1A, CPXM1, CPZ, CRACR2B, CREB1, CREB3L2, CREB5, CREBBP, CRIP2, CRK, CRLF3, CRTAC1, CRTC1, CRYGS, CRYZL1, CSAD, CSAG1, CSF1, CSF2RA, CSN1S1, CSNK1D, CSNK1G1, CSRNP1, CSRNP3, CTBP1, CTBP2, CTC1, CTDP1, CTDSP1, CTNNA1, CTNNB1, CTSC, CTSF, CTSZ, CTTN, CUL3, CUX1, CWF19L2, CXCL10, CXCL14, CXCL8, CXCR4, CXXC5, CYB5R2, CYBRD1, CYGB, CYLD, CYP26A1, CYP26B1, CYP2E1, CYP2R1, CYP4B1, CYP4V2, CYSLTR1, CYTL1, CZIB, DAB2, DACH1, DAGLA, DBP, DBT, DCSTAMP, DCUN1D1, DDB1, DDIT4, DDR2, DDX17, DDX19B, DDX21, DDX24, DDX42, DDX43, DDX47, DDX6, DDX60, DEFB1, DENND1B, DES, DGCR6, DGKG, DGKQ, DHDDS, DHRS12, DHRS2, DIP2C, DIXDC1, DLGAP4, DMTN, DMWD, DNAI7, DNAJB14, DNAJC17, DNAJC24, DNAJC3, DNALI1, DNASE1L1, DNLZ, DNM1L, DOK2, DOK5, DORIP1, DPAGT1, DPP7, DPT, DPY19L2, DSC3, DSTN, DTNBP1, DTX1, DUSP1, DUSP19, DUSP26, DUSP6, DUX5, DVL1, DYNLRB2, DYNLT3, DYRK1A, DYRK1B, DYRK2, DYRK4, EAF1, EBF2, ECE1, ECI1, ECPAS, ECRG4, EDNRA, EFEMP1, EFHB, EFHD1, EFNA4, EFR3B, EGFL6, EGFLAM, EGR1, EGR2, EGR3, EHHADH, EID2B, EIF2AK2, EIF2AK4, EIF3A, EIF4G2, EIF5A, EIF5A2, ELF2, ELK3, ELMO1, ELN, ELOVL6, EML1, EML4, ENAH, ENKD1, ENO3, ENPP2, ENTPD3, EOMES, EP300, EPB42, EPDR1, EPHX1, EPN1, EPOR, ERAP2, ERGIC1, ERICH3, ERP44, ESPNL, ESYT2, ETFB, ETNK1, EVI5, EWSR1, EXO5, EXOC1, EXOC3L4, EXOC4, EXOSC10, EYA2, EZH1, EZR, F13A1, F2R, F8, FAAH, FAAP20, FAM110A, FAM110D, FAM124A, FAM13A, FAM151A, FAM153A, FAM171A1, FAM184A, FAM199X, FAM20C, FAM217B, FAM222B, FAM234A, FAM50B, FAM86B1, FANCE, FANCG, FAR2, FASTK, FAT2, FBLN2, FBN2, FBP1, FBRS, FBXL7, FBXO11, FBXO46, FBXW10B, FBXW4, FBXW7, FCAR, FCGR1A, FCGR2A, FCGR2B, FCN3, FECH, FERRY3, FEZ1, FEZ2, FFAR1, FFAR2, FGFBP2, FGFR1, FGL2, FGR, FHL2, FILIP1L, FIRRM, FKBP14, FKBP1A, FKBP8, FLNB, FLRT2, FLT3LG, FMC1, FMNL1, FMO1, FMO2, FNBP1L, FOS, FOSB, FOXD2, FOXD4, FOXD4L1, FOXF1, FOXRED2, FPR1, FPR2, FRAT1, FRAT2, FRMD3, FST, FSTL3, FTO, FUT6, FUZ, FYN, FZD5, FZD8, G0S2, G3BP1, G3BP2, GABARAPL1, GADD45A, GALK2, GALNT15, GALNT3, GALNT4, GAR1, GAS2L2, GAS6, GATAD2B, GATB, GATC, GBP4, GDI1, GEM, GFRA1, GGA1, GGA2, GGCX, GGPS1, GH2, GID4, GINM1, GIPC1, GJA4, GJD3, GK5, GLMN, GLYR1, GNA12, GNB4, GNB5, GNG11, GNG12, GNG2, GNG5, GNRH1, GOLGA6B, GOLGA8A, GOLIM4, GOLPH3L, GP9, GPATCH4, GPBAR1, GPC1, GPIHBP1, GPLD1, GPR183, GPR4, GPSM3, GRB2, GRINA, GRIPAP1, GRK4, GRPR, GSDMA, GSDMB, GSN, GSTA1, GSTM1, GSTM5, GSTT2, GSTZ1, GTPBP8, GUCA1C, GUCY1A1, GZMA, GZMB, GZMH, H1-0, H2AC6, H2BC21, H3C14, H4C14, H4C3, HABP4, HADHA, HAPLN3, HAS2, HBEGF, HBM, HCFC1R1, HDAC10, HDC, HEATR1, HEATR3, HEATR5B, HEMK2, HERC6, HESX1, HEXIM2, HEY1, HFE, HIGD2A, HINT2, HIPK2, HIPK3, HIRIP3, HJURP, HLA-A, HLA-C, HLA-DMB, HLA-DOA, HLA-DPB1, HLA-DQA1, HLA-DQB1, HLA-DRB4, HLA-E, HM13, HMGN5, HMMR, HNRNPH1, HNRNPL, HNRNPM, HOOK1, HOOK2, HOXA4, HOXB7, HOXC4, HOXC9, HPGD, HROB, HS3ST1, HSCB, HSD11B1, HSF1, HSPA1A, HSPA1B, HSPB6, HSPD1, HSPG2, HTR2B, HTR4, HTRA1, HTRA3, HYI, HYPK, IBSP, ICA1, ICA1L, ID1, ID3, IDUA, IER2, IER3, IER5, IER5L, IFI27L1, IFIH1, IFNA14, IFNA8, IGDCC4, IGF2, IGFBP2, IGFBP6, IGFL2, IL15, IL17RD, IL18RAP, IL1B, IL1R2, IL1RN, IL27RA, IL6, IL6R, INF2, ING3, ING4, INHBB, INKA2, INPP5A, INPP5B, IPO7, IQCN, IRAK1BP1, IRX3, ISG20L2, ISLR, ISLR2, ISM1, ITGA1, ITGAM, ITGAX, ITGB5, ITIH5, ITM2B, ITSN1, JHY, JOSD2, JPH2, JUN, JUNB, JUND, JUP, KANK1, KCMF1, KCNA5, KCNAB1, KCNB1, KCNB2, KCNIP2, KCNJ15, KCNK12, KCNK3, KCTD13, KCTD20, KDM3B, KDM6B, KDSR, KHDRBS3, KIAA0040, KIAA0319L, KIAA0753, KIAA1671, KIF17, KIF1B, KIF21B, KIF25, KIF3B, KIFBP, KLC4, KLF10, KLF2, KLF4, KLHDC9, KLHL18, KLHL28, KLHL29, KLHL4, KLHL5, KLK15, KMT2A, KPNA2, KPNA3, KRIT1, KRTAP10-10, KRTAP12-4, KRTAP17-1, KRTAP5-2, KSR1, L2HGDH, L3HYPDH, LAMA2, LAMA4, LARP4, LARP6, LAT2, LBR, LBX1, LCMT2, LCN2, LCOR, LDAH, LDLR, LDOC1, LEMD3, LENG8, LEO1, LEP, LEPR, LGALS9, LGI4, LHCGR, LHFPL2, LHX6, LIAS, LILRA3, LILRA5, LILRB1, LILRB3, LIMCH1, LIMK2, LIMS1, LIMS2, LIPE, LIPN, LIPT1, LITAF, LMO3, LMTK3, LRATD2, LRBA, LRP1B, LRP5, LRRC3, LRRCC1, LRRFIP1, LRRN2, LSG1, LSP1, LSR, LST1, LTBP3, LTBR, LYZ, LZTS1, MACROD1, MAF1, MAFF, MAGEA10, MAGEB2, MAGT1, MAMDC2, MAN1A2, MANEA, MAP2K1, MAP2K3, MAP3K4, MAP3K7, MAP4, MAP4K3, MAP4K5, MAP6D1, MAPK11, MAPK14, MAPK7, MAPK8IP1, MAPK8IP3, MAPK9, MAPRE3, MAPT, MARK1, MATK, MATN3, MATR3, MAX, MAZ, MBD4, MBTD1, MCEMP1, MCL1, MCM4, MCM6, MCMDC2, MCOLN3, MCU, MDK, MDM2, MED14, MED25, MED27, MEF2C, MEGF8, MEOX1, MESP1, METRN, METRNL, METTL21A, METTL2A, METTL5, METTL6, MFHAS1, MFSD11, MGRN1, MIA2, MICU1, MIDEAS, MIDN, MIER2, MIGA1, MKX, MLKL, MLLT11, MME, MMP12, MMP9, MMRN1, MN1, MND1, MNDA, MNT, MOAP1, MOSPD2, MPL, MPZL1, MRGPRF, MRPL11, MRPL2, MRPL37, MRPL43, MRPS18A, MSC, MSMO1, MSR1, MSRB3, MTCP1, MTHFD2, MTMR14, MTOR, MTRR, MVB12B, MXD1, MYADM, MYC, MYH1, MYH6, MYL5, MYL6B, MYL9, MYLK, MYO18A, MYO1C, MYOC, N4BP2L2, NAALAD2, NAALADL1, NABP2, NAMPT, NAP1L1, NAP1L3, NAP1L5, NAPB, NAV1, NBEAL1, NBL1, NBPF10, NBPF14, NBR1, NCF1, NCKAP1, NCOA2, NCOA3, NCOR2, NDNF, NDRG2, NDRG3, NDST1, NDST2, NDUFA8, NDUFAF7, NDUFS7, NECTIN2, NECTIN3, NEDD4, NEDD4L, NEDD9, NEK11, NEK3, NENF, NEXN, NFAT5, NFATC2IP, NFE2, NFIC, NFIL3, NFIX, NFKBIZ, NFX1, NHERF1, NHERF2, NIBAN2, NID1, NIT2, NKD2, NKG7, NKX3-2, NLRP12, NLRP3, NMNAT2, NMNAT3, NMT2, NNAT, NNT, NOL10, NOL3, NOMO1, NOMO3, NOS3, NOSTRIN, NOX4, NPDC1, NPEPPS, NPPA, NPR3, NPTX2, NQO2, NR1D2, NR2F2, NR3C2, NR4A2, NR5A2, NRGN, NRP2, NSD1, NSL1, NSMCE2, NSMF, NSUN7, NT5C, NT5C3A, NT5DC1, NTN1, NTN4, NTRK1, NUAK2, NUFIP1, NUP188, NUP98, NVL, NXF2, NXPE3, NXPH1, OAF, OAS1, OAT, ODF2, OGA, OGFOD1, OGT, OLFM1, OLFM4, ONECUT2, OPCML, OPHN1, OPTN, OR10G7, OR11G2, OR1D2, OR4N2, ORMDL1, OSBPL10, OSBPL7, OSCP1, OSM, OSMR, OSTM1, OTC, OXCT1, P2RY12, P3H4, P4HTM, PAAF1, PABIR2, PACS1, PACS2, PAFAH1B3, PAFAH2, PAIP2, PAK2, PAM, PAMR1, PAPPA, PAQR3, PARG, PARVB, PAX8, PAXBP1, PBX3, PCBP3, PCBP4, PCDH17, PCDH7, PCDHA11, PCDHB16, PCDHB3, PCED1B, PCGF2, PCK1, PCK2, PCNX3, PCYOX1, PDE12, PDE2A, PDE3B, PDE9A, PDGFB, PDLIM7, PDPR, PEA15, PECAM1, PELI3, PER3, PEX16, PEX26, PFN2, PGA3, PGA5, PGAM2, PHACTR3, PHAX, PHKA1, PHKG1, PHLDA1, PHLDB1, PHLPP1, PI15, PI3, PIBF1, PIGN, PIK3CG, PILRB, PIM1, PIM3, PIN4, PIP4K2A, PIP4K2B, PIR, PISD, PJVK, PKD1L1, PKD1L2, PKD2, PKHD1, PKLR, PKM, PKN1, PKN3, PKP4, PLA2R1, PLAC8, PLAC9, PLAUR, PLCD3, PLEC, PLEKHA1, PLEKHA7, PLEKHB2, PLEKHG6, PLK4, PLOD2, PLPP1, PLPP2, PLPPR2, PLSCR1, PLTP, PLVAP, PLXNB1, PLXNB3, PMEPA1, PMP22, PMS2, PNKD, PNMA2, PNO1, PNPLA2, PNPT1, PNRC2, POFUT1, POLN, POLQ, POLR2A, POLR2C, POLR3A, POMC, POMT1, POMZP3, PON3, POPDC1, POSTN, PPARGC1B, PPDPF, PPFIA1, PPFIBP1, PPFIBP2, PPID, PPIG, PPIL1, PPIL3, PPM1K, PPOX, PPP1R14A, PPP2CB, PPP2R1B, PPP2R3A, PPP2R5A, PPP2R5D, PPP2R5E, PPP6R3, PRAM1, PRAMEF1, PRC1, PRELP, PRG2, PRICKLE1, PRICKLE3, PRKAG1, PRKAG2, PRKAR2A, PRKCG, PRKDC, PRMT2, PRMT2IP, PRODH, PROK2, PROM1, PRPF38B, PRPF6, PSMD1, PSMD8, PSME3, PSME4, PTER, PTGDS, PTGER2, PTGES, PTGFR, PTGR3, PTGS2, PTHLH, PTMA, PTMS, PTPN12, PTPN4, PTPRD, PTPRE, PTPRN2, PTPRT, PTPRU, PTTG1, PYGO2, QKI, QPCT, QTMAN, R3HCC1, R3HDM4, RAB11B, RAB11FIP1, RAB12, RAB27A, RAB27B, RAB29, RAB5C, RABGGTA, RABL6, RAC2, RAD23B, RADX, RALGAPA2, RANBP3, RAPGEF1, RAPGEF3, RAPGEF4, RAPGEF6, RARA, RASA4, RASD2, RASGRP2, RASIP1, RASL11B, RASSF2, RASSF6, RAVER1, RAVER2, RBBP8, RBFOX2, RBIS, RBM12B, RBM15B, RBM20, RBM25, RBM39, RBMS1, RBP7, RBPJ, RBPMS, RC3H2, RCAN2, RCE1, RCVRN, RDH13, RDX, RECQL, REEP3, RERG, RETREG1, REXO4, RFFL, RFX1, RFX3, RGS1, RGS16, RGS17, RGS19, RGS2, RGS22, RGS3, RHOB, RHOQ, RHOXF1, RIT1, RLIG1, RNASE2, RNASEH1, RNASEL, RNF135, RNF150, RNF170, RNF180, RNF187, RNF19B, RNF213, RNF214, RNF24, RNPC3, RNPEPL1, ROBO4, ROCK1, RORA, RORB, RP2, RPAP2, RPGR, RPL10A, RPL12, RPL14, RPL21, RPL26, RPL31, RPL35A, RPL39L, RPL4, RPRM, RPS14, RPS15A, RPS26, RPS29, RPS4X, RPS6KA3, RPS6KB2, RRAGD, RRBP1, RRP12, RRS1, RSRC1, RTL6, RTL8C, RTN2, RTN3, RTP4, RTTN, RUBCNL, RUFY3, RUNDC1, RXRB, RYR1, S100A12, S100A13, S100A8, S100A9, S100P, SAA1, SAC3D1, SAFB, SAMD1, SAMD3, SAMD4B, SAMD9L, SAMM50, SAP18, SAPCD1, SBNO2, SCAF1, SCAND3, SCARB1, SCIN, SCN1B, SCN2A, SCN4A, SCP2, SCRN1, SCUBE2, SDC3, SDCBP, SDCBP2, SDE2, SDHC, SEH1L, SELPLG, SEMA3E, SEMA4D, SEMA4G, SEMA5A, SEMA6C, SERPINA5, SERPINB1, SERPINB2, SERTAD3, SESTD1, SETD9, SF3A2, SFRP2, SFRP4, SFXN1, SGCA, SGCZ, SGF29, SGK3, SH2B2, SH2D3C, SH2D5, SH3BP1, SH3BP4, SH3D19, SHANK3, SHB, SHC1, SHCBP1, SHISA3, SHKBP1, SHLD2, SHROOM4, SIGLEC1, SIGLEC10, SIGLEC11, SIRAL2, SIVA1, SLA, SLC11A1, SLC16A3, SLC19A1, SLC25A14, SLC25A20, SLC25A24, SLC25A45, SLC26A11, SLC29A1, SLC29A3, SLC2A11, SLC2A3, SLC30A7, SLC35A3, SLC35B3, SLC35E1, SLC35F2, SLC36A2, SLC36A3, SLC39A11, SLC39A6, SLC39A9, SLC40A1, SLC46A1, SLC46A3, SLC49A3, SLC4A1AP, SLC50A1, SLC52A3, SLC5A6, SLC67A2, SLC6A12, SLC7A3, SLC9A4, SLC9B1, SLCO4A1, SLFN13, SLIT2, SLTM, SLU7, SMAD3, SMAD7, SMAP1, SMARCB1, SMARCC2, SMG7, SMIM14, SMN1, SMOC1, SMTN, SMYD4, SNAP23, SNAP25, SNCA, SNCG, SNF8, SNRNP70, SNRPD2, SNRPD3, SNX12, SNX14, SNX19, SOCS4, SOD3, SORL1, SOX17, SOX18, SP100, SP2, SP8, SPACA9, SPAG16, SPATA18, SPATA22, SPATA31A7, SPATA7, SPCS3, SPG7, SPI1, SPIN1, SPINK5, SPIRE1, SPN, SPP1, SPRR2B, SPRY4, SPRYD3, SPSB3, SPTBN1, SPX, SRC, SRFBP1, SRGAP1, SRM, SSBP3, SSTR2, ST3GAL1, ST3GAL6, ST6GALNAC3, ST7, STAT1, STBD1, STC1, STC2, STIL, STK17B, STK36, STK40, STN1, STOM, STRN4, STS, STX11, STX18, STX5, STXBP2, STXBP6, SUCLG2, SUGP2, SULT1A4, SURF6, SYDE1, SYN2, SYNJ2BP, SYP, SYT17, SYVN1, TACC2, TADA1, TADA2A, TAF1, TAF15, TAF6, TAFA3, TAGLN, TAGLN3, TAMALIN, TAMM41, TAOK1, TAPBP, TAPBPL, TATDN3, TBATA, TBC1D23, TBC1D24, TBC1D28, TBKBP1, TCEA1, TCEA2, TCEANC2, TCF19, TCF21, TCF3, TCF7L2, TCHP, TCIRG1, TCP1, TCTN3, TDP1, TDRD1, TEAD4, TEKT3, TEKTL1, TERF1, TEX2, TFRC, TGFA, TGM2, THAP12, THRA, THRSP, TIFAB, TIGD6, TIMM22, TIMP2, TIMP3, TINAGL1, TIPE1, TIPRL, TJP1, TLE5, TLNRD1, TM4SF19, TM7SF2, TMC7, TMCO5A, TMEM126B, TMEM131L, TMEM132C, TMEM139, TMEM156, TMEM178A, TMEM222, TMEM256, TMEM259, TMEM268, TMEM37, TMEM54, TMUB2, TNC, TNFAIP6, TNFAIP8, TNFRSF10A, TNFRSF6B, TNFSF12-TNFSF13, TNFSF15, TNFSF8, TNK2, TNNC2, TNPO1, TNRC6A, TOGARAM1, TOMM40L, TP53, TP53I11, TP53INP1, TP53TG3, TP63, TPGS2, TPM3, TPM4, TPP2, TPPP3, TPR, TPSAB1, TRADD, TRAPPC2L, TRAPPC5, TRAPPC6A, TRAPPC9, TRARG1, TRIB2, TRIM13, TRIM2, TRIM21, TRIM23, TRIM47, TRIM52, TRIP10, TRPC1, TRPC4AP, TSC22D1, TSC22D3, TSC22D4, TSHZ2, TSNAX, TSPAN12, TSPAN13, TSPAN14, TSPAN4, TSPAN7, TSPO, TSR1, TTC13, TTC14, TTC19, TTC28, TTF1, TTLL5, TTN, TTYH3, TUBA1C, TUBA3D, TUBB1, TUBB2A, TUBB3, TUG1, TULP4, TUSC2, TUT1, TVP23B, TWF1, TWIST1, TWIST2, TXNDC15, TXNDC5, TXNL4A, TYW3, U2AF2, UACA, UBA3, UBAC2, UBALD1, UBAP2L, UBD, UBE2C, UBE2E3, UBE2G1, UBE2H, UBE2J1, UBE2K, UBE2Z, UBE3C, UBQLN1, UBR5, UBR7, UCP1, UGGT1, UGP2, UGT2B11, UGT2B17, UGT2B4, UGT2B7, UNC119, UNC93B1, UNKL, UPF2, UPF3A, UPK1A, UROS, USF1, USF2, USP11, USP13, USP14, USP19, USP24, USP4, USP53, VASN, VCAM1, VCF2, VEGFB, VHL, VIP, VLDLR, VNN2, VPS13A, VPS13D, VPS16, VPS41, VPS53, VPS54, VSTM4, VWA5A, WARS2, WAS, WASF3, WASHC1, WASHC5, WBP2, WDFY1, WDR1, WDR31, WDR4, WDR43, WDR73, WDR74, WDR82, WNK1, WNT11, WRNIP1, WTAP, WTIP, XAB2, XAF1, XPC, XRCC2, XYLB, XYLT1, YAF2, YEATS4, YME1L1, YPEL1, YWHAE, YY1, ZBED5, ZBTB16, ZBTB20, ZBTB21, ZBTB33, ZBTB43, ZC3H4, ZC3H7B, ZC3HAV1, ZCCHC4, ZCCHC7, ZCWPW1, ZDHHC13, ZEB1, ZFAND2A, ZFAND6, ZFHX2, ZFHX3, ZFP36, ZFP36L2, ZFP82, ZFP91, ZFPM1, ZHX2, ZKSCAN1, ZMAT3, ZMYND11, ZNF121, ZNF124, ZNF136, ZNF160, ZNF174, ZNF182, ZNF189, ZNF211, ZNF223, ZNF23, ZNF234, ZNF251, ZNF260, ZNF264, ZNF266, ZNF280B, ZNF324, ZNF33A, ZNF385A, ZNF397, ZNF404, ZNF415, ZNF423, ZNF426, ZNF444, ZNF462, ZNF471, ZNF503, ZNF511, ZNF514, ZNF540, ZNF549, ZNF562, ZNF565, ZNF577, ZNF579, ZNF580, ZNF585A, ZNF589, ZNF627, ZNF641, ZNF654, ZNF655, ZNF667, ZNF696, ZNF740, ZNF75D, ZNF763, ZNF821, ZNF827, ZNF83, ZNF830, ZNF85, ZNF91, ZP3, ZSCAN16, ZSCAN26, ZYX
Column: 10142_2022_881_MOESM5_ESM.xlsx-Sheet1-DEGS_ADIPOSE_TISSUE_n_2331
Caption: Online Resource 4, while DEGs classified by tissue type are presented in Online Resource **5**  Supplementary file5 (XLSX 68 KB)

Paper: PMC9255467 (part 1 of 4)
